Paper: PMC10082848
Gene lists read by software from the paper's tables and supplementary files (Rummagene). Names were converted to human gene symbols, whatever the organism studied; row order is not kept.

Column: 41467_2023_37712_MOESM4_ESM.xlsx-Fig_2f-Unnamed_0
Genes (95): RPS18, RPL35A, RACK1, OAZ1, RPL26, HEY1, HNRNPU, RPL8, CNBP, PRRC2A, SNRPB, RPLP0, RPS6, ARF1, RPL39, ZNF207, HNRNPC, DDIT4, RPL41, SMC4, TUBB, RPL23A, EEF2, RPS2, TRA2B, RPL13A, SLC1A5, RPL11, RPL18A, RPL3, HNRNPA2B1, MAT2A, NOP58, AMD1, MFSD11, RPL35, SRSF3, MGME1, HNRNPUL2, SLC3A2, RPS12, GNL3, PPP1R15B, SPEN, RCC1, IRS4, EIF4A1, RPL18, RPL7A, RPS3, SERBP1, EIF4A2, RPL13, RPL38, RPLP1, RPL23, RPL24, NUFIP2, RPS8, NOP56, RPS15, PTGES3, RPL17, CKS2, SEC31A, ZNF503, EWSR1, RBM39, HOXA6, RPS15A, IGF2BP1, HSPA8, PPP1R10, RPL12, RPL37, RPL5, RPL32, MYC, SNX5, RPS3A, RABGGTB, TP53, SYNCRIP, DDX5, RPL17-C18orf32, EEF1A1, ENO1, PHF23, JSRP1, RPL10A, HSP90AB1, HNRNPA1, MATR3, XBP1, RPL36A-HNRNPH2
